Source: Rummagene, which extracts columns of genes from supplementary tables. Genes are given as human symbols even where the study used another organism, and not in the table's order.

Genes (1960): KDSR, OGN, EPHB3, PRKAR2B, TENT5B, LDLRAD3, NCAPG, KLHL5, HRH1, CSDC2, PLEKHH2, PCGF5, KIF20B, SH3BGRL3, SLC7A6, MT1X, ELOVL5, IL6, ARSL, WASHC4, NSD2, NHSL2, ECHDC2, PDGFD, ADGRG2, GM2A, CD34, MKI67, TRPC6, PALLD, FADS2, TMT1B, ABHD8, AGT, DLG3, MDK, DHRS3, COL6A2, LRP3, PHF1, TJP2, LBH, LOXL2, CDH20, PLA2G5, LACC1, NFYB, RGS4, GPD1L, CMKLR2, TGFB3, TNXB, RAB3B, CENPF, SLC12A8, EYA1, MMP7, G3BP1, RSPO3, SSH2, EXT1, TCF3, TXNRD1, MAN1B1, ABCB4, ELOVL3, CLIC2, APOD, RIN3, FGD4, SH3BP5, EGR3, DGKI, ALDH6A1, NQO1, PTPN11, ZBED3, GPD2, PPA1, ARL6IP5, SYNJ2, CNST, LSP1, PIK3R3, PRPSAP1, MAD2L1, PER3, KLF9, TNFAIP3, UGCG, FHAD1, COBLL1, RASL11A, DLGAP5, FAM107A, GPR37, ALPK2, RARRES1, OBSCN, MYOC, CHLSN, FNBP1L, C10orf105, MID1IP1, TMEM184C, HNRNPAB, THOC2, PRDX6, CXCL1, PCDHGA10, RHOJ, EBPL, PPP1R3C, PLA2G4C, QRICH2, CAV1, ADM2, SLC7A14, MCL1, ARLN, PTK7, BBS10, ENPP2, PRKG2, PRKAG2, JCAD, TIPARP, CES2, CYB5A, MYEF2, MX2, IRAK1, USP46, TPBG, RAP2B, UBL4B, S100A4, HUNK, AJUBA, BDNF, GPR137B, SPCS3, MDFIC, IRAK3, SGSM2, CES1, ZNF106, FOXO1, FZD4, CILP, MYBL2, B3GALT2, OTOGL, ADRA1D, PCDH7, SOCS3, EMC3, SDC1, SNAI2, ATF4, PHC2, SLC16A4, SLC7A7, TSHZ1, TPX2, CORO6, ZFAND3, FLVCR2, PLEKHA4, SF3A2, BDKRB2, DHX15, FDXR, NFIX, DNAJC6, CMTM6, C17orf107, GDF10, MXRA5, MOV10, PDGFRA, BEX3, CLSTN2, TM7SF2, CAP2, DDAH1, TMEM106C, ELN, PCBD1, TSPYL2, SSC5D, PLEKHG5, CMBL, APOL3, FRRS1L, BIRC5, CBR4, TNFRSF21, RAB11FIP2, LIPA, ATP9A, NTN1, KIT, DRAM1, CD96, PRKAA1, TUBE1, SYT12, C6, GAP43, TOM1L1, STON1, ATXN2L, SLC17A5, ZFP64, TMEM45A, ANGPTL5, LAMA2, MTCL1, GSN, PAWR, SORCS2, GPR153, RCN2, EPHB6, CELSR2, KIF11, ADIRF, RASGRP3, ASNS, VSTM4, TET3, TXN, PKD1, ERRFI1, SCAP, NLRP1, NUDT16, PRR5L, PRUNE2, NABP1, HES1, PLEKHA2, PRAG1, MPLKIP, BCL3, CACFD1, RGS7, BCL2L1, VOPP1, ELF1, FILIP1L, OMD, VSIG10, RIMS3, GALNT12, IL32, RAB9A, FAXDC2, TRIM8, DDIT4L, GPSM2, PDE3A, CREG1, ALDH1A3, UBR3, RALY, ABHD5, ZNF365, ANGPTL7, CENPE, NDC1, ALDH4A1, STEAP1B, SRPX2, HPSE, KDM6B, CYP24A1, FBXO30, FAAP100, ENG, CCN4, GSR, ABCA3, COX11, NUDT4, FAM168A, LDHA, RNF115, TXNIP, PTPN18, IRS2, ACLY, HNMT, DAGLA, SELENOP, JPH2, EEIG2, RHBDD2, ANKRD28, NDFIP1, THAP7, SEMA6C, AFF3, TEF, TFPI, HSPB1, DAB2IP, CADM1, GAB2, LGALS3BP, TCEA1, CKS2, NEGR1, APPL2, DBN1, ABAT, MYO1D, SYNE3, EFHD1, BLM, ITGB4, TTF2, SYTL4, DENND6A, PRKG1, TGFBR1, RFNG, LIMA1, ITGA8, REV3L, UROD, KAZN, CEBPG, GASK1B, ARHGAP26, SOAT1, TBC1D4, UNC5B, ACSS2, CDK1, TCEAL1, ALG5, MMP1, SMURF2, RHOB, PTCH1, EGLN3, HMGN3, RHOBTB2, SRGN, CEP55, OCA2, TRIM69, SH3RF3, NREP, AARS1, APLP1, MCOLN1, RRP9, SIPA1L2, CCDC92, GBP4, GYS1, STEAP3, CENPU, GCNT1, IFI44L, HSPA6, SLC26A11, RBP1, LAMTOR5, HGF, LRRC15, IGFBP4, EDA2R, HIC1, PSG1, MTERF2, TMTC2, MACIR, TRIM38, ARHGAP42, SPATA18, MMP11, RAB6B, RASD1, CHN1, PRKD1, KCTD9, GPX3, TMEM50A, LRP1, TXNDC15, CNIH4, FLNB, PLAAT4, PELI2, SBF1, EHBP1L1, VAT1, PDPN, NOTCH3, ARID5A, BTBD19, CIRBP, MKNK2, ADAMTSL1, SEMA6D, SEMA6A, ACER3, CIT, ETHE1, FTSJ3, CHDH, PRSS35, ACKR3, UACA, ADAMTS2, ANK1, NDRG1, CLSTN3, SLC2A10, PTEN, GUCY1A1, NRP2, EGFL6, EXOSC10, VASN, FNDC3A, NOP56, HSPA4L, PTGR1, ATP10A, PLA2G2A, LRRC32, KIAA1217, ZBTB18, ELAPOR2, PODN, WASF3, LRRC2, JADE2, SYNGAP1, PCYOX1, ITGA6, KLHL23, HIVEP2, OLFML2B, ITGA5, IFNGR1, SMOC1, PLAT, TNFRSF10C, EDEM2, SMO, EEIG1, LPAR6, PRC1, HECTD3, TMEM130, CARMIL1, LRSAM1, EZR, ADORA1, ST3GAL2, PLTP, NAV2, TCEAL3, DERA, PLXNA1, MCM4, CELF2, MAT2A, GATA2, MYLK, CREB3L1, CHI3L2, MAT2B, TSPAN2, PDCD1LG2, FBLN5, RELN, LARP4, ATP1B3, RASL10B, SPTLC2, RUNX1, ATP6V0E1, GNG11, PTK2B, WIPI1, CLCN4, FABP4, EPDR1, DPP3, UBE2H, IL4R, ITGA11, GFRA1, SREBF2, MEGF8, KRT8, PREP, ASS1, MINK1, CDH4, ANKRD1, EMC10, CCDC13, ROGDI, HLA-B, GNPTAB, MCTP1, PCDH19, PSAT1, TOP2A, LTN1, PPP4R4, MGST2, IL16, CIBAR1, AMOT, SSH1, ADI1, COLEC12, PARP9, ZFYVE26, NAV3, FAM167A, DPP4, ARPC1B, RIPOR3, PGF, TIPE3, ADGRD1, AR, CDCP1, NAALADL2, RPP40, ARHGAP31, VIT, FAP, ATP6V0E2, EVA1C, CACNA1C, SH3RF2, RRM2, STK17B, TAPBP, PLXNC1, HSPB7, POU6F1, ARMCX2, DUSP10, PPM1F, TANK, IGFBP3, STK11, XYLT1, FST, GALNT5, MOB3B, ARHGAP20, PPM1K, PDP1, SYNPO, HIP1, FLRT3, KITLG, TCIM, CHD9, SLC40A1, SLC4A7, ZEB1, ROBO3, GGH, MRPS6, DPYD, MAPRE2, FLRT2, DEPTOR, A4GALT, ITGA7, SCN2A, HACD2, MMP2, ADAM9, SYNE2, CLIP1, TPM4, PLK3, DMD, B3GALNT1, ITGA10, ACSL1, NMT2, ARHGEF2, C14orf132, DCLK2, JAG1, ARL4C, SLPI, CDK14, CACNB4, CLIP2, P3H2, DSTN, CDO1, SELENOM, TMEM26, NIT2, SSTR1, CCNA2, PKP2, LMCD1, PXDC1, SH3PXD2B, STS, SMIM43, EVC, CCDC69, NFKBIA, TPD52L1, MEGF6, CD55, SCUBE3, JAK2, GPC6, SEL1L3, DPYSL3, COTL1, ANLN, SGCG, ATF5, MMP19, PDLIM7, ADAMTS6, ULK1, MIS18BP1, CCNE2, SLC1A2, UHMK1, CDCA8, RAB11FIP1, PHLDB3, REPS2, PITPNC1, SLIT2, TNFSF11, BNIP3L, CCDC9B, FOXO3, STEAP1, FOLR1, DOCK1, DMGDH, GALNT16, SLC1A1, LAMA5, EXOC7, TNRC18, AKR1C2, ABCA7, CTHRC1, BMP2, MMP16, PDLIM5, JADE1, SOCS2, MFAP2, MTERF3, TRO, SMPDL3A, CRACD, LEP, SPEG, JUN, LGMN, TCEAL4, CXCL8, ARHGAP28, RELB, FRMD5, EGR2, CSPG4, ENO2, SPTSSA, THRB, DCN, HMGA1, JUNB, UTP3, RCBTB2, FER1L6, SECTM1, SEMA3B, UBE2E1, SHMT1, PTGS1, TINAGL1, GREM1, RHOBTB3, DPT, UBIAD1, STEAP4, CTSB, CNTN1, SLC19A2, TENM3, SS18L2, MYH10, CENPK, BBC3, STXBP6, RFLNB, CKAP2L, CYFIP2, YIF1B, PCSK9, MATN3, ARHGAP11A, RHOU, EPHX1, KCNJ8, TMEM150A, SIX1, ANKRD29, PACSIN3, GARRE1, KIF4A, NLGN2, COL13A1, CFH, CNOT8, VLDLR, TMEM106A, TNFAIP2, DBNL, ROCK1, NFE2L2, UTP23, PTGS2, ENO1, PLXDC1, CDC14B, PXK, MAST4, SALL2, ENOX1, CITED2, PABPC4L, ADRA1B, OLAH, HIF3A, ALG2, VEGFA, ROCK2, ETS1, LMNA, PFKFB3, METRN, ICAM1, EPHA2, DSEL, NR3C1, PALMD, MGST1, ABCA2, RAI2, BICD1, PHOSPHO2, TMEM64, KANSL1L, SACK1D, ZFP36, SLC35F2, HECW2, POSTN, FRMD4A, SMOC2, HSD3B7, PEAR1, MT2A, ACSL4, PPP1CB, RBL2, CCDC102B, FOXP1, TLR4, SOX9, COL1A1, BTG1, OSBPL3, GPM6B, IL1R1, HLA-E, SLC44A2, GLCE, EMILIN1, NRCAM, SLC1A4, PIP, CARD10, FBN2, TGFBR3, CFI, HAUS6, POU2F2, NISCH, PCSK5, PRELP, ADAMTS10, FRY, CDKN1C, SH2D4A, PHLDB2, MBNL2, DEGS1, TMEM131L, MAP3K7CL, ADH1B, TMEM164, HLX, NEXN, LCORL, IVNS1ABP, FHDC1, MT1E, STK24, DRC11, EYA2, LGALS1, RAB8B, FAM110B, MX1, PLAU, FAM20A, CXCL12, MBD6, SPECC1, ITIH5, RAI1, RALA, ZNF438, PCED1B, TACC1, WNT5A, CDC42EP2, ATP5MC1, INHBE, KIF18B, NDUFS5, TSPAN5, STOX1, PI16, STK32B, ADAMTSL4, YARS1, RTL10, SLC7A2, PER2, AP1S2, TNFRSF11B, PRDX3, PTPA, ESCO2, PGD, SEMA3D, HIGD1A, TNIK, SEC14L2, DTX4, EXOSC6, ADCY3, LPIN3, DUSP5, BTN3A1, CD44, AFAP1L1, SCPEP1, GLCCI1, TMEM217, CCND3, NFKBIL1, SRGAP3, LYST, SOCS5, JMY, PID1, SYNPO2, EDNRA, MFAP5, EHMT2, NFIL3, KIAA1755, PRODH, CRABP2, SRI, PDE7B, ENPP5, SLC25A27, CLCA2, MEX3B, SLC31A2, ATXN1, WIPF1, SETMAR, TMEM192, FZD6, WNT5B, KLHL29, PCGF2, TMEM35A, STIM1, SLC41A2, RHOBTB1, AKR1C1, ANK2, NCAPH, BUB1B, RBBP7, ITGA4, GUCY1A2, MYH9, NR2F1, TSC22D3, LPCAT3, ZCCHC14, PCSK6, ANGPTL4, ARSK, PLEKHG4, CDC42SE2, VCAN, PIK3CA, KCTD3, LTBP4, ADA2, RARG, PLCXD3, NDC80, DHRS1, CRISPLD2, TRAK1, MTMR10, PTPN13, PLCL1, CA13, ID4, B4GALT1, FKBP9, OGFRL1, ACTA2, APOL1, IGF2BP3, TM4SF1, ARL10, MYPN, RNF207, UBASH3B, PREX1, RACGAP1, PACS1, RGCC, COPS8, SAP30, LAMB3, PCDH9, FHL2, ELL2, CUTC, ADCY4, LEPROT, EMP1, PIMREG, GUCY1B1, H1-0, CSTF2T, CCPG1, PPM1B, HCFC1R1, TCTN3, RTN2, SULF1, ADARB1, TMEM200A, PNPLA8, PDZRN3, HPS5, SPIN1, KIF13A, CHAC1, NGF, PCOLCE, NCKAP5, CHST2, TRERF1, NPTXR, AKNA, ISYNA1, ADH4, IRF2BPL, NTRK2, DUSP1, AHRR, NTNG1, SLC4A4, EBF1, EOGT, BCAM, PLPP1, EXOC6, PPARGC1A, CREB5, KLF15, CCBE1, TM2D1, IER2, RTL5, IGF2BP2, ZNF827, NAMPT, NR1D2, MEST, CRYL1, TARS1, B4GALNT3, NTM, GGT5, MITF, GTPBP4, XAF1, IL34, KCNE1, GRIN2A, MCM10, KRT19, LRP8, COL15A1, GPN3, TFEC, SUN2, RALGPS2, P3H3, LHFPL6, SLC7A8, AASS, TRIM45, ADAMTS8, SLC14A1, RANBP3L, SPART, KCNT2, FIBIN, CEP170B, CAV2, MET, TMT1A, LONP1, CDH11, ALDH1L1, RASSF9, MMD, NDUFAF3, RRAS2, OLFML3, GTPBP2, PAPPA2, MAPK14, PLD1, TNIP1, CPA4, DISP3, SERPINH1, STC2, PKNOX2, COL22A1, NFE2, ZNF668, NNMT, AKR1B10, ARSI, MACROD2, OXTR, SEL1L, TNFRSF19, ID1, IMPA2, KCNH5, GSDMD, TUT7, MTOR, TSHZ2, CAT, ADGRA2, PCNX2, FSTL3, ZHX2, PLCL2, GSTT2, SDCBP, MYC, ZHX3, SERPINE1, PYCR1, MDGA1, NIPSNAP1, TRAM2, PTTG1, FAT1, ABCA6, MTSS1, SULF2, EPS8, MAMSTR, STARD4, HMGA2, PLA2G4A, SHC3, SLITRK1, CCT8, CTSC, RFX2, CTBP1, CNN1, APCDD1, SETD1A, SNX9, GABARAPL1, FZD7, HSD17B11, RAB40A, TCF7L1, TMEM245, JAM2, AK4, ERGIC1, DRD1, COLGALT2, CDH6, ANXA2, ABCA9, CNNM2, CDC37L1, COL6A6, CDYL2, DHCR24, SLC7A1, TRAK2, MAMDC2, HHIP, DARS2, PGK1, SPARCL1, OSBPL5, IGSF10, SLC9A7, MEGF9, NCAPG2, DKK1, FOXN2, CASP1, SLC16A12, GBE1, ZNF512B, GALNT15, CDKN2B, PLPP3, PIK3C2B, ABCA1, PBK, CHPF, CDK15, EML4, HACD1, MTHFD1L, SMAD6, AKIRIN1, ATOH8, CDH10, HSPG2, PSD3, SULT1B1, TANC2, SCN9A, FMO3, CHST15, CYBRD1, LSAMP, BOK, SRM, GFPT2, ANO10, SLC6A9, GALNT14, THBS3, NYNRIN, PKIG, ASB5, RAMP2, PDE1C, CTSL, KIF23, SERPINE2, LRIG1, PPIP5K1, AIG1, ANKRD11, SERINC1, NXPH4, RTN3, LRP5, DHTKD1, PTX3, ANG, CFB, COL7A1, PCDHGC3, MARCKS, SLC39A10, PGPEP1, PRKCE, WBP1L, FARP1, SFPQ, LDLR, S1PR3, PRG4, AMMECR1, ZBTB22, DIO2, EPRS1, AP3M2, ROR2, LYNX1, PDE5A, DTNA, KCNE4, GNPNAT1, BMAL1, PIK3C2A, PHGDH, IRF1, ARAP1, OSBPL10, ARHGEF26, TFPI2, CARD6, TEX2, LMO4, SAMD3, NCOR2, JDP2, SPATS2L, LDB2, FRMD6, UBE2D4, MBP, SLC35F5, DACT1, YWHAH, SLIT3, DIXDC1, ARHGEF3, ADAMTS15, NCOA3, QPRT, MARK1, NOP16, RBBP8, THBD, MAPRE3, SGIP1, GREM2, GBP2, SCARA5, HSD17B4, ECHDC1, B4GALNT4, SMG6, CRYAB, DEPDC1, UBE2V2, GATA6, PTGFRN, ANO1, TLE3, CPZ, SDC3, ETS2, DDI2, TTC3, PSD4, ZNF395, KCTD16, TPCN1, FABP3, VCL, ARMC8, ALDH1L2, SLC38A2, MRC2, RASSF2, BNIP3, ABCA10, TFAP2A, SLC9A8, CDKL1, SLC36A4, CAVIN3, ST3GAL5, TRIM35, HSPA9, IQSEC1, SLC26A6, KCNK15, TIMP3, PRDX1, PSIP1, HMGB2, F3, CORO2B, DTX3L, GDF15, SDK1, NEDD9, RGL1, GXYLT2, ABCF2, OSR2, CAND2, SLC25A32, SOD2, CDCA2, ANGPTL2, PHLDA3, PRRG3, PLOD2, TMEM132A, EDIL3, MRPL24, MPHOSPH6, F10, KIF20A, MTRF1L, EPB41L2, PTH1R, C4A, ANKH, ITPKB, SIGMAR1, KCTD7, SERAC1, ANGPTL1, PPP2R5A, TRIP10, PPP1R26, HDAC9, KLHDC7B, FMNL2, ADAMTSL3, FAM13C, APOB, ADAMTS1, EIF1, RTKN2, TRIB3, ENDOD1, TP63, ZMYM3, FOLR3, IGFBP2, PTCH2, FRAS1, NPTX1, CSRP2, DOK5, CAVIN4, EML5, YIPF2, NEK11, PMP22, RIN1, MMP12, TP53BP1, SLC44A1, LMO3, MAN1C1, KCNIP4, CCN1, SEZ6L, FUCA2, CEBPD, ADAMTS12, ZBTB16, ABHD3, CPM, FRYL, TACC2, FMO2, TULP4, PER1, SQOR, MACF1, BMPR1B, WDR19, LMX1B, SHCBP1, RPL22L1, GRAMD1C, KIF14, CTPS1, SCD, MN1, SLC9A9, CHAC2, INHBB, RASL11B, AHNAK2, KCNC4, FAM107B, SLC12A2, ATP8B1, TMOD1, ERVMER34-1, TMX1, PLCB4, ZNF536, DNMBP, ANGPT1, THY1, BDKRB1, CERT1, AOX1, DUSP6, VIM, KIFC1, TMEM65, COL8A1, RAB20, HMCN1, PMEPA1, COL24A1, ADCY9, AFAP1, MTMR11, TGFBR2, CCDC68, FCRLA, CDH13, TRPM3, GLG1, NCAM2, PYGB, LHFPL2, GLIS2, AKAP12, CEMIP, KCNG1, DIMT1, OTULINL, ALPK1, PRRG1, CA12, AMOTL1, STARD7, KNSTRN, PAQR3, FBXO32, BCL6, CHCHD7, DCUN1D3, TMEM86A, TSLP, CMKLR1, MGRN1, COL4A1, ANXA6, EPB41, TMEM123, APBB2, FAM171A1, EMX2, TRAFD1, BCAP31, C4B, SYNGR2, SIGLEC15, EDN1, NUDCD2, MAOA, TNFSF18, PDK4, RAP1A, CHRDL1, RCAN2, SLC7A5, FLNC, NRSN2, CERS2, NEDD4, CDC20, DCHS1, GAS7, LEPR, SEMA3A, ST6GALNAC5, SLC25A23, KCNIP3, ADAM19, EIF4EBP2, TP53I11, ME3, ZC3H12C, PON2, UQCRC1, ABCA8, BLTP3A, IL6R, CACNB2, KRT16, XPOT, IL17RB, TSHZ3, LYPD1, TGFBI, TOGARAM2, HIF1A, SORBS1, CNTNAP1, ATP8B4, ING2, PLXNA2, RASA1, TRIM14, SYT7, TENT5C, FMNL1, FMO5, DEPP1, NIBAN1, PFN2, UBE2E2, OLFM2, PAG1, SALL1, VTN, CD302, SERTAD4, ARHGDIB, CABCOCO1, PLIN2, SH3D19, TRNP1, CPXM1, STEAP2, MAP1A, DDIT3, LTBP1, SVEP1, TMTC1, STRADB, DNM1, NFXL1, ARMCX6, ENTPD1, AGRN, MT1M, SSBP4, KLF13, NR4A3, KY, COL14A1, FSTL1, CCDC148, FKBP5, MID1, CIC, SLC38A1, SCCPDH, BGN, WDR77, VSIR, IER3, IL17RD, USP53, CCDC80, RDH10, RGMB, DBP, MFGE8, GLMN, PTGER2, MLPH, INTS6, SOX13, EHBP1, RWDD4, SMAD1, PHACTR2, STC1, USP33, PTPRB, PPP5C, NRG1, SAMD12, KLHDC8B, NUPR1, EVA1A, STRAP, PCK2, PPP1R12A, NADK, SAMHD1, TM2D2, ERG, MAN1A1, PRSS23, RPS6KA2, CP, CXXC5, ETV1, C1QTNF1, AMIGO2, DDAH2, ZMIZ2, TTC28, PIEZO2, CARS1, LMOD1, GLRX, GRIP2, SFRP4, NOP2, SLC22A3, HINT3, ZBTB1, SESN2, CPXM2, SOX4, ABCC2, TBXAS1, ALCAM, RAN, SEMA5A, GLDN, ACACB, SESN1, SERPING1, HMGB1, RC3H2, ARRDC2, RCL1, RASGRP1, HSBP1, NPL, CST3, CCDC71L, ADRA2A, ZFP36L2, FANCI, CD200, LNX1, NAP1L1, COXFA4L2, CBLB, GBP3, PKIA, BRIX1, INHBA, LUM, DDX21, TCF12, PLXDC2, PIK3R1, SUSD2, LIPH, SSBP3, SAA1, ACSS1, TENM4, FHOD3, C1QTNF2, SLC2A4RG, PTGIS, NEK10, NUF2, LARP6, LRRN3, MARCKSL1, PLAAT3, ITGA3, PDIA6, PHACTR1, QSOX1, NHS, PAPSS2, GEM, KANK1, PRICKLE1, KLF6, SCRN2, PLPP5, WARS1, P4HA2, CCN5, FZD2, F2RL2, UCHL1, CDC6, F2RL1, GK5, SMARCD2, CHST7, MRPL49, C15orf62, C9orf72, PNP, SLC39A8, SEC22C, GPRC5A, MFSD2A, CD82, RNF187, CORIN, MIGA1, APLN, MAP4K3, NFIA, ANPEP, BAMBI, TNFSF13B, TMOD2, CACNA1G, MOB1A, SNX30, SLC7A11, PIK3IP1, PPM1E, IFT122, TCEAL9, GPRC5B, C1orf21, TBX18, SAMD5, STK3, DIAPH2, SHISAL1, ITSN1, LAMB2, RIMS4, PPP1R12B, MAP3K8, MSI2, SEC61A1, SGCB, STAT5A, HERPUD1, CLIC6, UGP2, DCAF13, HEBP2, GLUL, ROR1, PRMT2, LRRN4CL, LIF, NKD1, ABI3BP, GRIA1, SORBS2, PAMR1, DAG1, PTPRF, SLC1A3, BRCA1, ZNF219, LTV1, RARRES2, KBTBD11, CTIF, CSGALNACT1, C1QTNF7, DDIT4, ERO1A, HSD11B1, ADGRB2, FPR1, NATD1, GPER1, NBPF1, TSPAN11, C3, IARS1, STXBP4, PSRC1, NID1, PNRC2, UAP1, THSD4, ADAM12, FAIM2, TNFSF10, PLAGL1, SPATA6, PISD, DOCK11, WNT2, SAMD9L, MAP2K6, GMFB, LPAR1, CNKSR2, GDF5, TFEB, PRX, HIPK2, MYADM, NEK2, CHEK1, ELOVL6, KCNN4, DYRK1B, GRAMD2B, KNL1, DNAJB4, CYP39A1, BNC2, CCDC85C, ZNF667, ELOVL2, ECE1, ABCC3, C7, MMP15, CPAP, CXCL6, PIDD1, IL11RA, EDEM3, MAZ, IL33, CPE, ANTXR1, PENK, GPRASP2, TMEM98, CALCOCO2, ADAMTS14, GRIA3, HMMR, AKR1C3, SMAP2, ENPP1, KCNK6, CDKN1A, PSG5, JPT1, SPON1, CLDN7, EMP2, ARL4A, IGFBP6, LRRC17, TCEA3, NLN, THBS2, RBL1, ZMAT1, IL1RAP, MGP, CEP126, MAF, HIPK3, STMN3, CBFA2T2, PKP4, DAAM1, BHLHE40, NUSAP1, SPRYD7, CYS1, AEBP1, EMC7, IGF2, ARHGAP17, LGR4, ZNF496, HERC3, ITPR1, SAT1, NTRK3, MAP2, HS6ST1, ITGBL1, RGS3, SSB, TMEM165, SRPX, TALDO1, HLF, CRLS1, GPRASP1, PRSS12, IRS1, CPPED1, ANKMY2, APOL2, RAB30, ISM1, SMARCD3, SHMT2, GCHFR, IGDCC4, FOS, RAP2A, ATP1B1, WDFY2, GALNT10, WNT2B, CAVIN2, GPX4, SLC8A1, RGS22, C1GALT1, TP53, ALDH2, STOM, LRRN2, CYCS, RMDN2, GXYLT1, MELK, CFLAR, LITAF, USP11, C1orf198, CLDN11, SLC43A2, TRANK1, ABCC1, BTN3A3, CLEC2B, CHEK2, ZBTB12, TNS3, GADD45B, PTPRK, IL7R, CCNB1, METRNL, MSC, SLC35D1, ROBO1, KRT18, SGO2, MORF4L2, GLA, EPS8L2
Column: media-1.xlsx-SuppTable6_SC2Days_HighConfDEGs-symbol

Genes (394): DUSP10, LRRC17, ACTA2, FSTL3, NOTCH3, OGN, IRAK1, MDK, SRPX2, GRAMD2B, PTGIS, KIF4A, MAF, SCD, GALNT15, GNG11, LRRN4CL, PCDH9, ITGB4, SELENOP, OLAH, TBXAS1, WNT5A, JCAD, NUDT4, NCKAP5, PIK3R3, FZD4, GPER1, CORO2B, GUCY1B1, TFPI, TM4SF1, CUTC, REV3L, DTX4, ITGA5, BDKRB1, LMOD1, ARSI, PLPP3, LITAF, VEGFA, DPYSL3, NHS, DLGAP5, NMT2, EVC, UGP2, ITSN1, ARL4C, BMP2, DPP4, SSB, ABHD3, FAM20A, THBS2, EPHB6, TMEM200A, THY1, ADAMTSL4, RAB3B, RHOB, FBXO32, COL8A1, CCND3, NFKBIA, CACNB2, SLC16A4, AP1S2, PDK4, CREB3L1, CHST15, C1orf21, ARMC8, MORF4L2, SLC12A2, WBP1L, ALCAM, ASS1, LPAR1, NREP, FOXO3, LMCD1, BCL3, GALNT12, CD200, KCNE1, PKIG, HINT3, JADE1, CHAC1, CNTN1, HPS5, MAPRE2, FAM107A, PER3, GADD45B, SLC4A7, JPH2, CLCA2, PPP4R4, SYT12, HSPB1, NFE2L2, DERA, NDC80, SUSD2, CSGALNACT1, TRIM8, RCAN2, POU2F2, ANXA2, LACC1, ADAMTS15, SEPTIN4, RTL5, NR4A3, CTPS1, SGIP1, SHISAL1, PTGR1, COL13A1, ANGPTL7, CHI3L2, MFSD2A, KITLG, KLF13, STC2, PRSS35, APOD, SERPINE1, NKD1, ABCA6, MAP4K3, ADAM19, CEP126, AOX1, ARHGAP20, CTHRC1, IMPA2, SQOR, EVA1A, EDIL3, TNFRSF11B, SOCS2, KCNN4, B3GALNT1, BDNF, GFPT2, BTN3A1, MET, STMN3, GFRA1, WNT5B, IL6R, SLC39A10, ADARB1, CRISPLD2, DNAJB4, TMEM106A, STK17B, ACSS1, AHNAK2, TP53I11, HSD11B1, TNIK, PER1, DDIT4L, ELOVL2, B3GALT2, TMEM35A, GALNT5, LMX1B, CHEK2, AHRR, C1QTNF7, TENT5C, ANGPTL4, TPD52L1, ACSL1, DHCR24, APOL1, TMOD2, KLF9, CARMIL1, ABCC3, PDE7B, PLXNA2, CAVIN3, PITPNC1, WDFY2, MMP11, OMD, TCEAL4, ADAMTS6, BEX3, PIK3R1, FLRT2, CXCL12, AFAP1L1, GLUL, ARL4A, PLEKHA4, SERPINH1, ADCY3, RPS6KA2, TRNP1, PKIA, SAMD5, NEDD9, OCA2, GCHFR, PEAR1, FMO3, IGFBP4, LDLR, VIM, SERPINE2, MYPN, IL34, TNFRSF21, KRT18, ZFP36, SLIT2, RUNX1, P4HA2, MEST, ATP8B1, NNMT, BCL2L1, LUM, WNT2, SLC44A1, FBN2, RGMB, NTM, GPR153, GDF15, HSPB7, LDHA, MYOC, SEMA3D, SLC12A8, CALCOCO2, MTMR11, EGR3, HMCN1, ERRFI1, PDE5A, PID1, KIAA1217, DUSP5, TCF12, HHIP, CAP2, PRPSAP1, SCN9A, MXRA5, NRP2, SEMA3A, GAP43, LSP1, FRAS1, AKR1C2, GARRE1, GBP4, SOX9, TCEAL3, FZD6, ITGA10, DMD, FLNB, DDAH2, SAMD3, SOCS5, PTK2B, NID1, FST, ALDH4A1, PYGB, GASK1B, TGFBI, LRRC32, DUSP1, POSTN, IL17RD, SOX4, RGS3, MCL1, DBP, RDH10, PCK2, JAM2, RHOJ, SFRP4, HIC1, SVEP1, CAT, SSC5D, PGD, SLC14A1, MMP2, CDH6, GPRC5B, JMY, FPR1, BGN, KCNK6, CPPED1, F3, EXOC6, HLX, GAS7, ACLY, ELOVL6, ZHX3, FILIP1L, FAM13C, TJP2, DNM1, CMTM6, PI16, RFLNB, SLC7A8, HIPK2, FRMD4A, IRF2BPL, PTCH2, ADH1B, LHFPL2, GPD2, SDC1, PLIN2, PKP2, TSLP, HERC3, AKR1C3, PXDC1, RAB11FIP1, GRIA3, EEIG2, GLRX, MRPS6, ETV1, FRMD5, SERTAD4, TEX2, MT2A, NBPF1, COL14A1, PAMR1, GGT5, VCAN, NEK10, ALPK2, MAOA, ATP10A, LIF, NR3C1, TMTC2, STC1, ITGBL1, MMP16, MARCKSL1, PIEZO2, CFH, FKBP5, ELAPOR2, SEMA3B, IGFBP3, TSC22D3, ANKMY2, PSD4, SEC14L2, GREM2, DDIT4, TMEM130, KLF15, RAP2B, CIT, RARRES1, CELF2, TENT5B, CTIF, ID4, CCBE1, ABCA1, TXNRD1, PLCB4, SYNE2, SULF1, NAMPT, DCHS1
Column: media-1.xlsx-SuppTable9_TM-SC-2Days_CommDEGs-ID

Genes (397): CCND3, ELOVL2, FILIP1L, TMEM106A, TXNRD1, FRMD5, MDK, ID4, GPD2, SERPINE2, ATP8B1, GFRA1, CALCOCO2, TSC22D3, FRMD4A, FLRT2, MEST, HIPK2, STK17B, ITSN1, PI16, JAM2, DLGAP5, DUSP5, TPD52L1, RDH10, GRIA3, MARCKSL1, SUSD2, DDIT4, NUDT4, ABCA6, RAP2B, MAOA, BCL3, NBPF1, EGR3, WNT2, TRIM8, SEMA3A, PDK4, MXRA5, WNT5A, CACNB2, MAPRE2, SVEP1, HERC3, PAMR1, SQOR, PDE5A, FSTL3, TGFBI, KRT18, LMCD1, WBP1L, FZD6, LUM, MAP4K3, GASK1B, NKD1, KCNK6, PKIA, NNMT, BMP2, DPYSL3, DNAJB4, SYT12, SAMD5, TNIK, PKIG, MRPS6, FMO3, PLXNA2, HSD11B1, LRRC17, TMTC2, B3GALT2, ABCA1, TJP2, SAMD3, GUCY1B1, PIEZO2, LDLR, P4HA2, ELOVL6, SCD, HSPB1, AHRR, NFKBIA, CEP126, PID1, ALCAM, MYOC, GAP43, KITLG, IL6R, MAF, KLF9, POSTN, SSB, CHEK2, CORO2B, CFH, FBN2, GLUL, CARMIL1, RARRES1, CHAC1, APOD, PGD, FBXO32, ACLY, PDE7B, IMPA2, STC1, SGIP1, MET, ARMC8, TNFRSF21, TMEM35A, PER3, GDF15, SFRP4, NR4A3, ACSS1, ABHD3, CUTC, NFE2L2, STMN3, TM4SF1, LSP1, CSGALNACT1, GALNT12, KIF4A, EXOC6, SSC5D, PTGR1, SLC4A7, CLCA2, F3, GREM2, SLIT2, JCAD, ETV1, IGFBP4, DBP, SLC44A1, ANGPTL7, RAB11FIP1, DNM1, MTMR11, ARHGAP20, VIM, BGN, CPPED1, BDNF, ADH1B, FLNB, AHNAK2, CTHRC1, HSPB7, RHOB, RUNX1, ANGPTL4, IRF2BPL, GCHFR, CELF2, VEGFA, STC2, NATD1, SLC7A8, CREB3L1, KLF15, AP1S2, PRPSAP1, HIC1, CIT, REV3L, ADAMTS6, ACSL1, LDHA, TENT5C, ITGBL1, EVA1A, SLC12A2, ARL4A, CXCL12, TCEAL4, ZHX3, SERPINE1, LRRC32, ADAMTS15, PPP4R4, TMOD2, TRNP1, CTIF, SLC16A4, HLX, UGP2, TP53I11, ARSI, APOL1, GPR153, CHST15, SULF1, KCNE1, PYGB, PIK3R3, PSD4, SOX9, SERPINH1, FST, C1orf21, GALNT5, ERRFI1, NR3C1, RTL5, LRRN4CL, SLC12A8, NCKAP5, VCAN, PCDH9, MCL1, COL8A1, NAMPT, DUSP1, MFSD2A, SDC1, ANKMY2, THY1, DHCR24, FOXO3, LITAF, BCL2L1, CHI3L2, NDC80, ABCC3, NOTCH3, SLC39A10, DDAH2, EPHB6, MMP16, OGN, FRAS1, ADCY3, NEK10, RAB3B, AKR1C2, SERTAD4, BTN3A1, EDIL3, EVC, AFAP1L1, ASS1, B3GALNT1, GPER1, JADE1, IRAK1, MMP11, TCEAL3, IL34, COL14A1, FZD4, PEAR1, SOCS2, PER1, AKR1C3, FKBP5, AOX1, RPS6KA2, FAM20A, ITGA5, MT2A, ACTA2, LMOD1, GRAMD2B, IL17RD, BEX3, JMY, CDH6, DCHS1, DMD, HPS5, RGS3, HMCN1, ATP10A, TBXAS1, ARL4C, PTCH2, RCAN2, CNTN1, LIF, PLPP3, JPH2, ITGA10, OMD, TMEM200A, GNG11, PIK3R1, GADD45B, TSLP, KIAA1217, THBS2, TNFRSF11B, DTX4, DDIT4L, TENT5B, DPP4, FPR1, GLRX, LMX1B, GAS7, CAT, KCNN4, NREP, TEX2, EEIG2, GBP4, ALDH4A1, WNT5B, PRSS35, COL13A1, ADAMTSL4, SYNE2, PKP2, ALPK2, ITGB4, PLCB4, SELENOP, NHS, PTGIS, NTM, CAP2, C1QTNF7, OCA2, RHOJ, MYPN, SRPX2, GPRC5B, NID1, LACC1, NMT2, GGT5, GARRE1, PCK2, TMEM130, CCBE1, ZFP36, BDKRB1, FAM13C, DUSP10, OLAH, PLIN2, CMTM6, PLEKHA4, MORF4L2, KLHL23, MMP2, CRISPLD2, TFPI, PTK2B, RASL10B, SLC14A1, KLF13, RFLNB, SEMA3D, ELAPOR2, ADARB1, SOCS5, CAVIN3, LHFPL2, SHISAL1, NEDD9, ANXA2, SOX4, PXDC1, GFPT2, PITPNC1, HINT3, NRP2, WDFY2, HHIP, SEMA3B, TCF12, CTPS1, GALNT15, POU2F2, SEC14L2, SCN9A, IGFBP3, CD200, FAM107A, ADAM19, ARHGAP42, RGMB, LPAR1, DERA
Column: media-1.xlsx-SuppTable9_TM-SC-2Days_CommDEGs-gene_name

Genes (244): FLVCR2, BHLHE40, GADD45B, EPGN, THBD, MAP2K3, PFKFB3, SLC7A2, KDR, SORT1, MOB3B, TOM1L2, CERS6, RDH10, BMP2, HBEGF, MT1X, CRISPLD2, ZFP36, CMKLR2, WNT5A, TNFRSF21, FZD6, ITSN1, SLC2A3, SORBS1, SETBP1, CEMIP, DIXDC1, RIC1, S1PR3, ZC3H12C, ELF1, LONRF2, TENT5B, CLDN1, TEAD1, TGFBR3, SVEP1, ATP10A, ABHD2, ARHGAP26, TENT5C, KLHL4, ELL2, TLE4, PLK2, SLC38A2, MCHR1, DCUN1D3, TSC22D3, RGS4, DGKH, ROCK1, JPH2, RASAL2, LMCD1, TEK, FAM124A, NFKBIA, DEPP1, FPR1, CBR3, CACNB2, KCNB1, RGCC, IFNGR1, JAK2, MIOS, TACC1, TIPE3, PXYLP1, ASAP2, HIPK2, NAMPT, FOSL1, ABCD2, POU2F2, GAB1, GPRC5A, WBP1L, JUN, BBS10, PIK3R3, SH3PXD2B, MT1E, HPS5, ROR1, AKAP13, PITPNM2, RAB11FIP1, ACSL1, AMMECR1, EGR1, TNFRSF11B, ERFE, TEX2, HEG1, UHMK1, RASL11A, CDCP1, PDK4, SLC4A7, HAS2, ERRFI1, TENT4B, AFF3, PCDH10, CCL2, CLDN11, CHSY1, IL1R1, MYO10, DUSP6, MAOA, TSLP, CCBE1, FBXL3, IL11, ANKRD6, FBXO32, PTX3, ZHX3, CARMIL1, NUDT4, SH3RF3, DRAM1, PPME1, FAM222B, VCAM1, RNF144A, UBR4, KLF7, TJP1, IL1B, PDE4B, ARMC8, SORBS2, SLC44A1, TRIM13, SEPTIN11, TENM3, RARB, AHNAK, FIBIN, FAM199X, USP53, ARL4A, SSB, PKP2, ITGA5, AGFG2, APPL2, IKZF2, IRS2, COBLL1, CDC42EP1, GATA6, IFIT2, FOXO1, KLF15, NR1D1, PLXNA2, CCN2, VEGFC, GARRE1, SUSD6, CCL7, PRKAG2, FOXO3, PLPP3, PISD, ZHX1, PLCE1, PER1, ABCA1, SLC16A12, EVA1A, ZFHX3, ALOX15B, FNBP1L, GPR63, MCTP1, AOX1, BCL3, TNFAIP2, KNSTRN, NPR3, RHOB, NT5DC3, FLNB, SHROOM3, SEC14L2, REPS2, RGMB, DUSP10, TMEM200A, GPC4, NFE2L2, LIF, BDNF, REV3L, NCOA3, ARID1A, ANGPTL4, YPEL2, TNFRSF12A, IMPA2, IL6ST, ARL4C, PIK3R1, ALCAM, VEGFA, IER3, IRAK3, NEXN, RGS3, NEDD9, CCN4, KLF9, FKBP5, F2R, NFIA, KRT18, NGF, ATP8B1, UBR3, PIK3C2A, MYPN, SYNM, CEMIP2, SLC19A2, IL6, NAV2, UGP2, FGF5, VASN, DUSP5, GNB4, DNAJC6, PITPNC1, STC1, PTK2B, CDKN2B
Column: media-1.xlsx-SuppTable40_TM6Hrs_HighConfDEGs-ID

Genes (245): VCAM1, CCL7, FIBIN, NPR3, BDNF, AOX1, FNBP1L, UGP2, ALCAM, DUSP6, UBR3, BMP2, CDCP1, THBD, RIC1, HPS5, ROCK1, TENT5C, FAM124A, CEMIP, EVA1A, ASAP2, TNFAIP2, TACC1, PIK3R3, CCL2, PLXNA2, POU2F2, NEDD9, EGR1, FOXO3, KCNB1, FOSL1, NCOA3, FZD6, IRS2, VEGFC, CRISPLD2, FBXO32, ZHX1, IFIT2, PITPNC1, ATP10A, GADD45B, PISD, DIXDC1, IL1B, TENT5B, CERS6, CDC42EP1, FLVCR2, ZHX3, ERFE, MT1X, PPME1, APPL2, PLPP3, TRIM13, IMPA2, PER1, LONRF2, DNAJC6, SLC44A1, PLK2, SVEP1, RNF144A, RGS4, KDR, MYPN, SSB, ROR1, NFKBIA, CEMIP2, CMKLR2, TSC22D3, CACNB2, FLNB, WBP1L, ZC3H12C, CLDN11, SOD2, EPGN, CCBE1, REPS2, GPC4, FKBP5, ABHD2, KLF7, KRT18, ARL4C, NEXN, DUSP10, TEK, AGFG2, STC1, KLF15, ABCA1, KLHL4, GATA6, FBXL3, GNB4, RARB, CHSY1, TEX2, UBR4, MT1E, TMEM200A, PDE4B, ALOX15B, SUSD6, YPEL2, IKZF2, AFF3, JPH2, SYNM, IL1R1, ZFHX3, USP53, AMMECR1, GARRE1, PFKFB3, PIK3R1, ATP8B1, TGFBR3, CDKN2B, TIPE3, WNT5A, LIF, DGKH, GAB1, TENM3, ITSN1, NAV2, NUDT4, IFNGR1, AHNAK, DCUN1D3, ERRFI1, JUN, KLF9, AKAP13, IL6ST, TENT4B, NFE2L2, PTX3, NGF, NR1D1, TNFRSF12A, MYO10, IL6, MIOS, MCTP1, IL11, CCN2, NAMPT, ANGPTL4, UHMK1, ELF1, CCN4, PTK2B, SLC2A3, HBEGF, RHOB, SHROOM3, FOXO1, TLE4, TEAD1, SH3PXD2B, MAOA, VASN, ZFP36, CBR3, FGF5, RAB11FIP1, FPR1, GPRC5A, SEC14L2, IRAK3, PCDH10, S1PR3, RGCC, ARHGAP26, RNF115, SETBP1, TNFRSF21, TSLP, ARL4A, TOM1L2, HIPK2, KNSTRN, JAK2, ITGA5, SORBS2, SH3RF3, RASL11A, ARMC8, RASAL2, ABCD2, CLDN1, PIK3C2A, DEPP1, PRKAG2, FAM222B, SLC4A7, ARID1A, RGMB, ACSL1, LMCD1, TNFRSF11B, HAS2, BBS10, ELL2, RDH10, ANKRD6, GPR63, PITPNM2, DRAM1, REV3L, PKP2, RGS3, TJP1, CARMIL1, BHLHE40, SLC7A2, MOB3B, NFIA, HEG1, IER3, DUSP5, SORBS1, PDK4, SLC19A2, FAM199X, F2R, SLC16A12, COBLL1, PLCE1, MCHR1, BCL3, SLC38A2, NT5DC3, PXYLP1, SORT1, MAP2K3, VEGFA
Column: media-1.xlsx-SuppTable40_TM6Hrs_HighConfDEGs-external_gene_name

Genes (199): WBP1L, IMPA2, CCN2, NAV2, MCTP1, TMEM200A, CEMIP, LIF, CDCP1, AMMECR1, ANGPTL4, VEGFA, TSLP, PIK3R3, IRAK3, GARRE1, FOXO1, SLC16A12, ZFHX3, TNFRSF21, FBXO32, ITGA5, ARL4A, JUN, ELF1, ROCK1, DUSP5, TENT5C, DRAM1, IL11, FOXO3, PISD, SETBP1, ARL4C, ARHGAP26, TRIM13, APPL2, FLVCR2, KLF15, FZD6, SSB, KLF7, IKZF2, SLC19A2, RGCC, MOB3B, ASAP2, CCL2, NPR3, ARMC8, SEPTIN11, HIPK2, PLK2, IFIT2, PIK3C2A, TENT5B, ERRFI1, PRKAG2, SHROOM3, KLF9, EVA1A, KNSTRN, CLDN1, EPGN, BCL3, TOM1L2, TNFRSF12A, REPS2, WNT5A, SH3RF3, SLC7A2, BHLHE40, CBR3, KCNB1, RGMB, PDK4, HAS2, KDR, CCN4, FGF5, PLPP3, BDNF, CLDN11, MIOS, CACNB2, PLCE1, IFNGR1, NEDD9, DEPP1, SLC2A3, TSC22D3, ELL2, POU2F2, GNB4, ROR1, YPEL2, ITSN1, CCL7, PTK2B, NFKBIA, IL1B, CMKLR2, SLC4A7, PFKFB3, MT1X, USP53, CRISPLD2, NFIA, SH3PXD2B, NFE2L2, TNFAIP2, TGFBR3, FOSL1, ALCAM, RASL11A, JAK2, HBEGF, BMP2, FPR1, PIK3R1, DUSP6, MYPN, VEGFC, ATP8B1, ACSL1, MT1E, RNF144A, FIBIN, SORT1, BBS10, MAP2K3, NCOA3, AGFG2, SUSD6, UGP2, IER3, NT5DC3, NEXN, HPS5, KRT18, DCUN1D3, JPH2, CDKN2B, NGF, ZFP36, FAM222B, REV3L, PER1, ALOX15B, F2R, PITPNC1, DIXDC1, TACC1, IL1R1, ZC3H12C, SLC44A1, AHNAK, AOX1, SORBS2, GAB1, CCBE1, MAOA, RAB11FIP1, PKP2, CARMIL1, SORBS1, RDH10, IRS2, ANKRD6, S1PR3, TEX2, RASAL2, ZHX3, RGS4, HEG1, GADD45B, CERS6, FKBP5, IL6, RARB, SLC38A2, PXYLP1, THBD, AKAP13, TNFRSF11B, GPRC5A, MYO10, VCAM1, SEC14L2, TEK, DUSP10, RIC1, PLXNA2, GPR63, TIPE3, ATP10A, RGS3, GATA6, PDE4B
Column: media-1.xlsx-SuppTable62_Comm_TM_SC_6Hrs-ID

Genes (31): CXCL2, ERRFI1, PER1, KLF9, ZFP36, NFKBIZ, NEDD9, KLF10, IL6, PDK4, PKDCC, FOS, RHOB, KLF6, NFKBIA, TNFAIP3, HES1, DEPP1, SOX9, PMAIP1, RGS2, PNRC1, MT2A, DUSP5, TSC22D3, LIF, EGR3, PIM1, PLK2, FOSL1, ARL4A
Column: media-1.xlsx-SuppTable63_TM1Hr_HighConf_DEGs-ID; media-1.xlsx-SuppTable63_TM1Hr_HighConf_DEGs-external_gene_name

Genes (54): SLC19A2, ANKRD1, SGK1, IER3, PLK2, FOSL1, NFKBIZ, ID4, IRF1, ZFP36L2, TNFAIP3, MT2A, ADAMTS1, GLUL, ZFAND5, PTX3, SOCS3, VMP1, MT1X, RASL11B, KLF9, ITPKC, KLF6, HES1, LIF, DUSP5, PNRC1, GDF15, MIDN, SLC38A2, DDIT4, PMAIP1, ANGPTL4, KRTAP1-5, TSC22D3, ARL4A, ERRFI1, MT1E, IER2, SMAD7, FOSB, SERPINA3, RHOB, TRIB1, NNMT, SNAI2, BHLHE40, ALDH1B1, DEPP1, JUN, SLC2A3, DNAJB4, KLF10, KCNE4
Column: media-1.xlsx-SuppTable65_SC1Hr_HighConf_DEGs-ID; media-1.xlsx-SuppTable65_SC1Hr_HighConf_DEGs-ensembl_gene_id

Genes (55): ID4, ZFP36L2, LIF, SLC19A2, ADAMTS1, KLF6, MT2A, SERPINA3, MT1E, ALDH1B1, BHLHE40, RASL11B, NNMT, DDIT4, ARL4A, DNAJB4, KLF9, IRF1, DEPP1, RHOB, HES1, TRIB1, SGK1, IER3, TSC22D3, GDF15, PNRC1, PLK2, VMP1, MT1X, TXNIP, GLUL, NFKBIZ, ERRFI1, ANGPTL4, IER2, ZFAND5, TNFAIP3, SLC2A3, SOCS3, FOSL1, ITPKC, SMAD7, ANKRD1, DUSP5, SNAI2, PMAIP1, MIDN, KRTAP1-5, KCNE4, FOSB, KLF10, JUN, SLC38A2, PTX3
Column: media-1.xlsx-SuppTable65_SC1Hr_HighConf_DEGs-external_gene_name

Genes (18): HES1, PMAIP1, KLF6, KLF10, TNFAIP3, KLF9, TSC22D3, DEPP1, MT2A, LIF, PLK2, ERRFI1, NFKBIZ, ARL4A, DUSP5, RHOB, FOSL1, PNRC1
Column: media-1.xlsx-SuppTable67_Common_TM_SC_1Hr-ID; media-1.xlsx-SuppTable67_Common_TM_SC_1Hr-external_gene_name

Genes (17): FABP4, TMEFF2, ANGPTL7, BAMBI, IGFBP2, CHI3L1, NELL2, MYOC, NEB, MGP, FMOD, RSPO4, PDPN, CYTL1, CEMIP, PPP1R1B, RARRES1
Column: media-1.xlsx-SuppTable82_TM_MarkerExpression-Gene_ID

Genes (15): RARRES1, MYOC, FABP4, NELL2, PDPN, FMOD, TMEFF2, CYTL1, MGP, BAMBI, IGFBP2, RSPO4, NEB, ANGPTL7, CHI3L1
Column: media-1.xlsx-SuppTable82_TM_MarkerExpression-Gene_symbol

Paper: PMC12776393 (part 2 of 3)
